Gene lists read by software from the paper's tables and supplementary files (Rummagene). Names were converted to human gene symbols, whatever the organism studied; row order is not kept.

Genes (6): ERF, IL6, MYB, NFYB, SPINK1, TF
Column: Table_4.XLSX-Sheet1-Unnamed_2
Caption: this study, 28 (5%) DEGs were annotated as TF, belonging to 9 different families (**Supplementary Table S4**)  Click here for additional data file

Paper: PMC9393570
